Gene lists read by software from the paper's tables and supplementary files (Rummagene). Names were converted to human gene symbols, whatever the organism studied; row order is not kept.

Genes (9): DCX FABP7 ACTB STMN1 VIM NEFM CDH2 MAP2 NEFL
Column: mmc2.xlsx-SRM_method_transitions_list-Unnamed_1
Caption: Supplementary material

Genes (31): NEFM RXRB PAX6 CDH2 TH GFAP SLC17A7 VIM FABP7 THRA OLIG2 CYP26A1 RARB DCX RXRA NEFL STMN1 THRB SYP DIO2 S100B SOX2 SOX1 DIO3 MAP2 DIO1 RARA CHAT ACTB RARG GAPDH
Column: mmc1.docx-1-Gene_symbol
Caption: Supplementary material

Paper: PMC10019519
